Paper: PMC9753017
Source: Rummagene, which extracts columns of genes from supplementary tables. Genes are given as human symbols even where the study used another organism, and not in the table's order.

Column: 12951_2022_1687_MOESM1_ESM.docx-0-Sample_ID_1
Caption: of serum dilution to improve the signal-to-noise ratio (SNR) was optimized firstly. With a **1**  Additional file 1: Fig. S1. Optimization of serum incubation condition. (a) Confocal fluorescence scanning images and (b) Mean fluorescent intensity (MFI) background signal, compared to whole serum incubation or 1:1 dilution in FBS, 1:10 dilution in FBS, 1:100 dilution in FBS improves signal background ratio. Fig. S2. Confocal fluorescence scanning images of IgG acquired after testing serum samples in isolated wells. The right part of image showed the amount of antibody at different times of vaccination. The left part of image showed the antibody avidity against various variants after urea treated at different times of vaccination. Fig. S3. Vaccination induced antibody and IgG avidity against SARS-CoV-2 variants of concern. (a) The level of IgG was from a vaccinated individual, at different time point. The data was normalized by the IgG mean fluorescent intensity (MFI) signal. (b)The avidity of IgG produced by a vaccinated individual, at different time point. Antibody avidity was calculated by the MFI of the urea-treated samples divided by the MFI of the non-treated samples. The sera were collected from a volunteer who injected vaccine of SARS-CoV-2 the day before the second dose (1#), one week after the second dose (2#), and seven weeks after the second dose (3#), respectively. Table S1. Dataset of SARS-CoV-2 IgG level of Wild-type recovered-individuals and control (before COVID-19 outbreak). Table S2a. Dataset of SARS-CoV-2 IgG and IgM level in sera of recovered-individuals who infected with ancestral virus (Wild-type). Table S2b. Dataset of SARS-CoV-2 IgG and IgM level in sera of recovered-individuals who infected with Delta variant. Table S2c. Dataset of SARS-CoV-2 IgG and IgM level in sera of recovered-individuals who infected with Omicron variant. Table S3a. Dataset of IgG MFI of Wild-type recovered-individual sera against variants of concern. Table S3b. Dataset of IgG MFI of Delta recovered-individual sera against variants of concern. Table S3c. Dataset of IgG MFI of Omicron recovered-individual sera against variants of concern. Table S4. Dataset of IgG level and avidity of a volunteer who injected COVID-19 vaccine at different time. Table S5a. Dataset of IgG level and avidity of individuals who recovered from Wild-type infection. Table S5b. Dataset of IgG level and avidity of volunteers who completed two doses of COVID-19 vaccine
Genes (6): C2, C3, C4A, C5, C6, C7
